Source: Rummagene, which extracts columns of genes from supplementary tables. Genes are given as human symbols even where the study used another organism, and not in the table's order.

Genes (17): ACTB GAPDH RPL10 RPL13 RPL15 RPL3 RPL5 RPL8 RPLP0 RPS10 RPS11 RPS14 RPS3 RPS4X RPS5 RPS7 RPS9
Column: 41467_2025_58433_MOESM10_ESM.xlsx-Supplementary_Figure_4A-Unnamed_0

Paper: PMC11978871
